Paper: PMC9822106 (part 138 of 178)
Source: Rummagene, which extracts columns of genes from supplementary tables. Genes are given as human symbols even where the study used another organism, and not in the table's order.

Column: pcbi.1010761.s009.xlsx-Epi_GEMs-V6399
Genes (34): SLC35E2B, CYP4F22, ZNF793, CCR1, PRG4, KLHL17, PI16, KRT23, SIGLEC14, FCRLA, ABI3BP, TM4SF18, FXYD2, SIGLEC1, OLIG1, CEACAM21, C1QC, NTRK1, ADA2, LRRC26, CATSPER1, ZNF671, SLAMF7, FFAR2, FAR2, CABP4, UTF1, ADAMTS5, CHRNA1, MXRA8, NLRC4, TNFRSF8, TNFSF8, LIMS2

Column: pcbi.1010761.s009.xlsx-Epi_GEMs-V6400
Genes (39): SST, LILRA6, SOX17, SLC7A7, IL17A, FAM162B, HAMP, BFSP2, CD22, CD1E, UTF1, DLEU7, ATP8B4, CCL23, FAM78A, CDH5, KLHDC1, RGS13, TNFRSF13B, TPSB2, CATSPER1, TMPRSS11B, KLHL17, NLRC3, ATP10A, OSCAR, GLT1D1, PLD4, ENG, MXRA8, SLC35E2B, GPR34, STRADA, VSTM1, SYT15, TNFRSF8, ITGAX, P2RX1, SLC18A2

Column: pcbi.1010761.s009.xlsx-Epi_GEMs-V6401
Genes (33): FCAR, LST1, RNASE2, ZNF726, CCDC102B, PPP1R16B, P2RY14, MXRA8, PADI2, CD300A, ELN, PRCD, KCNE1, KLHL17, IGSF22, NIBAN3, SLC35E2B, IL26, CD34, NLRP3, TNFRSF8, RAB39B, CD80, FCGR1A, FCRL3, MRGPRF, RGS4, KCNK12, CST3, ASGR2, ATP8B4, PMCH, OSCAR

Column: pcbi.1010761.s009.xlsx-Epi_GEMs-V6402
Genes (32): TLR10, CNR2, FCER1A, CCR2, CCL8, RNASE2, SOWAHD, CCL18, CCDC102B, NAP1L3, SLC35E2B, ANKRD55, CST3, PEAR1, CLEC4E, PLA2G2A, LY86, ATP8B4, PTGIS, KLHL17, FCGR2B, HK3, CRACR2A, ROBO4, TNFRSF8, MXRA8, PI16, ATP10A, BFSP2, RADX, FABP3, GDF10

Column: pcbi.1010761.s009.xlsx-Epi_GEMs-V6403
Genes (33): ZNF257, FNDC1, BTK, TNFRSF8, KBTBD11, PAX5, SCGB1A1, KIF21B, PAEP, ZIK1, PACSIN1, SLC35E2B, CYSLTR2, ADAMTS2, MMRN1, ADGRL4, LILRA2, TNXB, GLT1D1, KIF5C, TCEANC, CYBB, FCRLA, CHIT1, FAP, P2RY13, CIMIP2B, PILRA, DYSF, MXRA8, KLHL17, SDS, GPR34

Column: pcbi.1010761.s009.xlsx-Epi_GEMs-V6404
Genes (30): HP, SLAMF1, OTOA, LILRA4, PADI4, NME8, RASA3, SPN, CASS4, KMO, PTCRA, GPA33, MXRA8, IL22, GAPT, ZNF528, SCGB1A1, MBOAT1, KLHL17, BEX5, CLEC10A, IRF8, CCL7, SLC35E2B, SULT1C4, CD300LB, GREM1, CARNS1, TNFRSF8, SDS

Column: pcbi.1010761.s009.xlsx-Epi_GEMs-V6405
Genes (34): CD72, AOC1, MXRA8, KIF5C, ARHGEF6, C1QC, SLC35E2B, PPP1R14A, KLHDC1, IL2RA, SIGLEC10, OPRL1, IL21R, SLC16A6, CHRNA1, NR2F1, HAMP, SOX17, SOWAHD, ZNF43, LRRC15, TNFRSF8, PIK3CG, SIRPB2, ZCCHC18, SIGLEC14, PDGFD, MSMP, KLHL17, CD300C, CABP4, CD80, ANKRD55, IL17RB

Column: pcbi.1010761.s009.xlsx-Epi_GEMs-V6406
Genes (35): JAML, PRH1, SLC35E2B, CCL18, ROBO4, SMIM43, AFF3, BTK, SIGLEC7, CD300LF, HIGD1B, SCN3B, PDGFD, SLC18A2, CCL3, CYSLTR2, CD180, PMCH, TYROBP, MXRA8, AOAH, SIGLEC10, HP, CYTL1, KIF5C, LYZ, CARNS1, TNFSF8, KLHL17, ERMN, THBS4, CD4, TNFRSF8, LRCOL1, HGF

Column: pcbi.1010761.s009.xlsx-Epi_GEMs-V6407
Genes (34): MRC1, TNFRSF8, CYBB, P2RY13, CASS4, HIGD1B, STAC3, TMPRSS11B, TLR7, MXRA8, IL17RB, TMEM273, STAP1, CCL11, ABCB1, SIRPB2, PRKCB, MEFV, KLHL17, TNFRSF13B, SLC35E2B, SYT15, COX4I2, APLNR, CYP4F22, PLCB2, S100Z, SOWAHD, GPR84, COL19A1, FCRL2, TM4SF18, ZNF549, CELA1

Column: pcbi.1010761.s009.xlsx-Epi_GEMs-V6408
Genes (34): CD34, GSTA1, NAP1L3, CLEC4C, LY86, CLEC4D, MCEMP1, GPR84, VSIG4, DOCK2, KIAA0825, CD40LG, SIGLEC14, IL17A, CLEC10A, PNMA5, BNC2, CDH6, SDS, TNFRSF17, CHRNA1, ACKR1, KLHL17, NLRC4, OMD, ZNF671, CLEC4G, ST6GALNAC3, ERP27, SLC35E2B, FLT4, MXRA8, SIGLEC1, TNFRSF8

Column: pcbi.1010761.s009.xlsx-Epi_GEMs-V6409
Genes (33): P2RY13, NFE2, CCDC180, GPBAR1, AIF1, CELA1, FOLR2, HGF, ZNF582, MXRA8, SNED1, FABP3, ZNF831, PLA2G7, KLHL17, CRABP1, VSIG4, SMKR1, COL14A1, PTPRO, SIGLEC1, PRG4, RASGRP4, SLC35E2B, TNFRSF8, FCGR1A, SLC2A14, SIRPB2, PF4, FAIM2, CD244, OTOA, COL15A1

Column: pcbi.1010761.s009.xlsx-Epi_GEMs-V6410
Genes (30): FPR2, FASLG, LYVE1, FCRL2, MPZ, CPNE5, GPR55, AIF1, GLT1D1, SIGLEC10, PAEP, CHRNA1, CCL3L3, SIGLEC14, TNFRSF8, PRCD, LRRC37A2, PLVAP, PRSS57, ARHGEF6, FBP1, NME8, ASGR2, MXRA8, SLC35E2B, KLHL17, TNXB, ZNF257, P2RY13, TAL1

Column: pcbi.1010761.s009.xlsx-Epi_GEMs-V6411
Genes (27): CD19, SIGLEC5, SLC24A4, SLC35E2B, CR1, CCL11, SIGLEC7, F13A1, FOLR2, PRH1, ADA2, PACSIN1, CD300LB, OSM, CST1, CCR10, CYP4F22, LRRC32, MXRA8, GNAO1, KLHL17, FPR3, IL22, CLEC4C, TNFRSF8, TLR8, HGF

Column: pcbi.1010761.s009.xlsx-Epi_GEMs-V6412
Genes (34): PLXNC1, PIK3CG, LY86, SIGLEC14, UTF1, CEACAM4, LILRB3, CARNS1, COL8A1, TNFRSF13B, TNFRSF8, GPBAR1, CPLX1, SLC35E2B, PCDH9, TIPE2, GJA4, MXRA8, CD300LF, PF4, RNASE2, CD1D, SGIP1, MYO7A, CD1C, KLHL17, RAB39B, EBI3, LILRA4, STRADA, CHRNE, FAM78A, FAM162B, RGS18

Column: pcbi.1010761.s009.xlsx-Epi_GEMs-V6413
Genes (35): RELN, F8A3, L3MBTL4, COL14A1, STARD9, NFE2, STAP1, FCGR2B, ITGAX, SIGLEC14, SIRPB1, CCL13, MRC1, LILRB4, GPRIN3, IL21R, XCL2, KLHL17, TNFSF8, SLC35E2B, TPSB2, PIK3R5, HRH2, CLEC4E, PF4, FLT4, RGS4, TNFRSF8, TSPAN32, LYZ, MXRA8, PRG4, SCG5, GNG7, LILRB2

Column: pcbi.1010761.s009.xlsx-Epi_GEMs-V6414
Genes (32): SLC35E2B, MXRA8, ZNF528, PLXNC1, GLT1D1, PDE1B, LGALS2, MS4A7, KLHL17, ZNF585A, CCR1, CHST13, LILRB4, OLIG1, CEACAM5, PACSIN1, AK5, SYT11, RUNX1T1, FGF4, ADAMTS10, CYSLTR2, TNFRSF8, LAMP5, SIGLEC1, PDGFD, ALDH5A1, FCRLA, CLEC4E, TNFRSF13B, SFRP4, VSTM1

Column: pcbi.1010761.s009.xlsx-Epi_GEMs-V6415
Genes (30): TESPA1, CD1A, TNFRSF13B, P2RX5, TASL, SCGB1A1, FCN1, SLC35E2B, PLD4, APOBR, CCDC102B, MXRA8, SPI1, ZNF775, PI16, GTSF1, OLIG1, CEACAM21, NIBAN3, CD1E, GARIN2, KLHL17, GNAO1, LYVE1, GAB2, SIGLEC5, FAIM2, FCER1A, NME8, TNFRSF8

Column: pcbi.1010761.s009.xlsx-Epi_GEMs-V6416
Genes (24): JAKMIP2, MS4A4A, MXRA8, LILRB2, CLEC10A, DOCK2, FCAR, FGL2, GSPT2, TNFRSF8, SLC35E2B, KLHL17, CD1A, FAM13C, CCR1, MYCT1, UTF1, SLAIN1, NRROS, ASGR2, TYROBP, PPBP, SCIMP, CD72

Column: pcbi.1010761.s009.xlsx-Epi_GEMs-V6417
Genes (33): ROBO4, DNAH1, TNFRSF8, NPIPA1, PDE1B, ZNF879, NME8, TMIGD2, SLC35E2B, GPA33, CD209, AQP9, EMCN, TCL1A, KCNG1, ZNF671, GDF10, LYPD2, STAP1, CCRL2, KLHL17, CD4, CCL13, ADGRL4, GPR34, NPC2, GPR132, SLC6A14, FRS3, CD33, RASGRP4, MXRA8, CD80

Column: pcbi.1010761.s009.xlsx-Epi_GEMs-V6418
Genes (33): IL26, CST1, FPR3, USP51, CEACAM4, OLIG1, PIK3CG, PRG4, PIP, SIGLEC1, ABCB1, SLC35E2B, TMPRSS6, TNFRSF8, CLEC5A, SHROOM4, PF4, NAP1L3, CATSPER1, MPEG1, AOC1, SHD, CD33, PSAP, ZNF169, UTS2, DOCK2, FOLR2, MEI1, MXRA8, MUCL1, KLHL17, PCDH17

Column: pcbi.1010761.s009.xlsx-Epi_GEMs-V6419
Genes (30): HK3, ADPRH, GRN, CD4, SIGLEC5, SPEF2, MXRA8, SOWAHD, TCL1A, CYYR1, HRH2, ADGRG5, PTCRA, FCN1, CD1D, ESAM, ZNF569, ENHO, GPR84, TNFRSF8, FAIM2, KLHL17, PI16, SLC35E2B, RNASE2, KIF21B, BFSP2, RELN, F5, C1QB

Column: pcbi.1010761.s009.xlsx-Epi_GEMs-V6420
Genes (34): TFR2, P2RY14, OMD, ACTG2, SFRP4, TM6SF1, RNASE6, WFDC1, SLC35E2B, SCIMP, FMO5, PAEP, VCAN, KLHL17, IRF4, IRAG2, TNFRSF17, MXRA8, NLRP3, FPR3, C11orf21, SHD, FAM78A, TNFRSF8, HPGDS, CCR1, RUNX1T1, ADGRE1, PID1, BLK, PI16, BFSP2, ZNF257, SCT

Column: pcbi.1010761.s009.xlsx-Epi_GEMs-V6421
Genes (33): TNFRSF8, YPEL4, ENHO, MXRA8, COLGALT2, PTCRA, ERMN, FAM167B, AOAH, ADGRL4, SLC35E2B, CYSLTR2, BFSP2, FOLR2, TLR8, FCGR1A, CLEC14A, S1PR1, CCL18, DLEU7, THBS4, F2RL3, ITPRIPL1, F13A1, NTRK1, CD300LB, GNAO1, TASL, FCER1A, KLHL17, HGF, CELA1, WBP2NL

Column: pcbi.1010761.s009.xlsx-Epi_GEMs-V6422
Genes (29): TMPRSS6, CCR2, KLHL17, CCR1, TNFRSF13B, FAM78A, MXRA8, CD209, NLRP3, CARMIL2, CD19, F5, BTK, GPR18, CX3CR1, SLC2A14, COL13A1, GLT1D1, SNX20, AFF3, STRADA, TIPE2, TNFRSF8, NLRC4, SLC25A35, LILRA5, SLC35E2B, TMEM273, RGS13

Column: pcbi.1010761.s009.xlsx-Epi_GEMs-V6423
Genes (27): CD1E, ROBO4, TNFRSF8, KCNK12, CMKLR1, SFRP4, SERPINA1, S100Z, ADAMTS6, MRC1, DNAAF1, NLRP3, SLC2A14, TNXB, CCR1, KLHL17, APOBR, TSPAN32, SLC35E2B, MXRA8, ZNF287, IL26, TOGARAM2, FAM78A, LILRA1, FAM162B, EBI3

Column: pcbi.1010761.s009.xlsx-Epi_GEMs-V6424
Genes (28): MPZ, CCL22, ITGA4, SPI1, HAMP, NAP1L3, SCGB1A1, PKHD1L1, SLC18A2, TMEM273, CASS4, TLR7, SIGLEC1, UTF1, PRG4, LRCOL1, JAKMIP2, FFAR2, PDGFD, RHOJ, FAM184A, CABP4, TNFRSF8, SLC35E2B, KLHL17, FAM78A, MXRA8, COL11A1

Column: pcbi.1010761.s009.xlsx-Epi_GEMs-V6425
Genes (29): TESPA1, MXRA8, TLR10, SLC35E2B, COX4I2, KCNK12, COL19A1, FABP3, SIGLEC1, KLHL17, PTPRO, IGLL5, LILRB4, CX3CR1, SHROOM4, SLC24A4, SIGLEC14, MUCL1, TNFRSF8, FAM162B, RHOJ, MSMP, TNFRSF13B, SIGLEC10, CTSG, FPR3, CCN5, AOAH, CD4

Column: pcbi.1010761.s009.xlsx-Epi_GEMs-V6426
Genes (30): ABCD2, SFRP4, SIGLEC14, C1QC, ASPN, GLT1D1, ANKRD55, ZNF257, F13A1, KLHL17, FILIP1, OPRL1, LDB2, PLCB2, IRF4, ZNF347, F2RL3, ENHO, ZNF569, CDH6, TNFRSF8, FFAR2, ERMN, MXRA8, FLVCR2, SLC35E2B, WNT2, BFSP2, GIMAP5, MEOX1

Column: pcbi.1010761.s009.xlsx-Epi_GEMs-V6427
Genes (32): TNFRSF8, TMSB15B, IGSF6, ARHGEF6, TIPE2, TESPA1, FAR2, STAP1, MXRA8, PIEZO2, SLC35E2B, CSF1R, SFMBT2, INSL3, PDE6G, COL11A1, PLA2G2A, CPNE5, GNG7, CCR2, KCNK5, KLHL17, CD1D, ENHO, LILRA4, IL26, P2RY13, PIK3R5, PI16, CCR1, SIGLEC10, CD300E

Column: pcbi.1010761.s009.xlsx-Epi_GEMs-V6428
Genes (30): MMRN1, GPR55, CD209, GLT1D1, KCNE1, SLC35E2B, CLEC4G, KLHL17, TNFRSF13B, HGF, TM4SF18, CSF1R, LRRC15, F5, TNFRSF8, TLR7, BRSK1, UTF1, PDE1B, CARMIL2, MEOX1, OTOA, MXRA8, PGLYRP2, P2RY13, CYSLTR2, AK5, SOX17, CATSPER1, RGS18

Column: pcbi.1010761.s009.xlsx-Epi_GEMs-V6429
Genes (30): PCDH12, PTPRO, ITGA4, SLAIN1, CCL18, CD1E, TMPRSS11B, GPR84, CD1A, KLHL17, CD1C, PPP1R16B, HGF, CEACAM21, TNFRSF8, BTK, NHLRC4, FCRLA, JAM2, STAP1, S100Z, AOC1, ZNF589, MXRA8, HAMP, SLC35E2B, ST6GALNAC3, CLEC4G, TASL, WBP2NL

Column: pcbi.1010761.s009.xlsx-Epi_GEMs-V6430
Genes (26): OMD, DOCK2, PDGFD, HGF, IL26, TNFRSF8, MXRA8, IL9R, CLEC4D, CYP4F22, TPSB2, GPR34, CD80, PTCRA, CLEC4G, YPEL4, KLHL17, EMCN, SCN3B, NIBAN3, SULT1C4, GPR84, FXYD2, TAL1, SLC35E2B, FNDC1

Column: pcbi.1010761.s009.xlsx-Epi_GEMs-V6431
Genes (28): ENHO, LRRC32, PACSIN1, NRROS, GPR34, IL17A, TSPOAP1, TNFRSF8, F5, TASL, EBI3, HGF, SLC35E2B, OTOA, SIGLEC7, PLD4, GTSF1, ZNF257, NCR3, S100Z, TCL1A, BFSP2, IL21R, MXRA8, LILRA6, CD209, GPR84, KLHL17

Column: pcbi.1010761.s009.xlsx-Epi_GEMs-V6432
Genes (33): RGS13, C5AR2, PCDH17, PDE6G, OPRM1, CR2, NME8, PTPRO, GPR34, IGF1, RUNX1T1, NRROS, KLHL17, APOA1, TNFRSF11B, MXRA8, ZNF582, PKHD1L1, FCRL2, GPR65, BEX5, HK3, SULT1C4, SNX20, TNFRSF8, CEACAM21, PTGIS, CD300LF, CYTL1, CLEC5A, CEACAM4, SLC35E2B, OMD

Column: pcbi.1010761.s009.xlsx-Epi_GEMs-V6433
Genes (30): CD33, ARHGEF15, ZNF439, BLK, KLHL17, TNFRSF8, SLC35E2B, NLRC4, MRC1, SIGLEC5, PPBP, STAP1, RGS13, CEACAM4, MXRA8, BFSP2, KBTBD11, RAB39B, FPR3, CASS4, FAM13C, CDH5, ADAMTS6, F5, GNGT2, PTGIS, CLEC10A, LDB2, CD72, CD300LB

Column: pcbi.1010761.s009.xlsx-Epi_GEMs-V6434
Genes (33): CLEC10A, MMP23B, ADAMTS5, GAPT, SIRPB1, KLHL17, SGIP1, VSIG4, TNFRSF8, FCGR2B, S100Z, GIMAP5, CD33, CMKLR1, ATP8B4, L1TD1, LILRA6, SLC35E2B, SFMBT2, COL10A1, CYBB, MXRA8, EMILIN1, MRGPRF, WDFY4, IL17A, CEACAM21, ZNF582, IL17RB, MS4A6A, NHLRC4, CCR1, CD80

Column: pcbi.1010761.s009.xlsx-Epi_GEMs-V6435
Genes (27): IRF4, CLEC4G, CD79A, CD180, LRRN3, SGIP1, IL26, KLHL17, LAMP5, ADGRL4, LRRC25, CYSLTR2, EDNRB, PRELP, MXRA8, NME8, CST1, MSMP, SLC35E2B, GPR34, CD1E, RGS13, PF4, CD300LB, TNFRSF8, CD300LF, KIF21B

Column: pcbi.1010761.s009.xlsx-Epi_GEMs-V6436
Genes (30): TPSB2, HAMP, TNFRSF17, MXRA8, CRABP1, CD300LF, SLC35E2B, CD180, PIK3CG, ATP8B2, IGLL5, LDB2, ADAMTS5, CCR2, CHST13, GLT1D1, KLHL17, CD1C, BTK, JAKMIP1, FABP3, RGS4, CYP4F22, OPRL1, SIGLEC1, DLEU7, TNFRSF8, LILRA1, PTGIS, CD209

Column: pcbi.1010761.s009.xlsx-Epi_GEMs-V6437
Genes (32): FOLR2, LILRA4, PTCRA, GNAO1, GPR34, SIGLEC1, KCNJ8, CD1C, TLR10, COMP, C11orf21, PPBP, ZIK1, CLEC5A, IRF4, MAGEE1, NRROS, CRABP1, RELN, IRF8, RUNX1T1, ADAMTS5, IL26, SNX20, GPR141, KLHL17, PRH1, THBS2, TNFRSF8, SST, MXRA8, SLC35E2B

Column: pcbi.1010761.s009.xlsx-Epi_GEMs-V6438
Genes (32): CASS4, SNX20, GNAO1, ATP8B4, PAEP, GPBAR1, CABP4, TNFRSF8, PDE1B, CXCL12, SNED1, CD209, KLHL17, SOWAHD, HIGD1B, ITGA4, CCL18, UTF1, P2RY14, P2RY13, SLC2A14, NME8, CARMIL2, SDS, SLC35E2B, TASL, CCDC102B, IL26, FCGR2B, MXRA8, SLAMF9, SIGLEC5

Column: pcbi.1010761.s009.xlsx-Epi_GEMs-V6439
Genes (26): CLEC4C, GPR141, LRRC32, SLC35E2B, CNR2, CD300C, RUNX1T1, ADGRG5, SIGLEC14, S100Z, SCT, CHST13, ADGRF5, DIO2, TNFRSF8, MXRA8, KLHL17, SCN1B, CD1C, CD1D, RBP5, PIK3CG, HIGD1B, CD72, GPR84, FFAR2

Column: pcbi.1010761.s009.xlsx-Epi_GEMs-V6440
Genes (32): FCGR1A, IRF4, ANKRD55, MXRA8, NAP1L3, GAB2, SIRPB2, CELA1, CLEC4G, TNFRSF8, PKHD1L1, FOLR2, SLC35E2B, ZNF726, CLEC5A, CRABP1, THBS4, TMSB15B, SIGLEC10, GNAO1, CCL13, CLEC14A, CD4, GLT1D1, EMCN, RGS13, GTSF1, GPR55, ST6GALNAC3, CD1D, KLHL17, NLRC4

Column: pcbi.1010761.s009.xlsx-Epi_GEMs-V6441
Genes (28): SIGLEC7, TNFRSF8, CLEC4G, STARD9, NHLRC4, DNAAF1, IRF4, FAR2, P2RY14, KLHL17, TAL1, CEACAM4, GPR84, SLC35E2B, FAM162B, UTF1, ENHO, ST6GALNAC3, ITPRIPL1, TLR7, COL19A1, CARMIL2, LILRA4, MXRA8, TIMD4, PIK3CG, SLC2A14, CCDC180

Column: pcbi.1010761.s009.xlsx-Epi_GEMs-V6442
Genes (27): GPR55, PCDH12, CCDC7, SLC35E2B, GPR141, IL22, NR5A2, CD1C, MS4A4A, TCL1A, CDH6, CD1D, ABCD2, SDS, ATP8B4, ZNF257, SGIP1, TNFRSF8, CMKLR1, KLHL17, RASGRP4, SST, ANKRD55, COMP, MXRA8, CHST13, SPI1

Column: pcbi.1010761.s009.xlsx-Epi_GEMs-V6443
Genes (29): LILRB1, C11orf21, CD4, SNX20, COL19A1, PCDH9, SLC35E2B, CLEC5A, IL22, CEACAM21, GIMAP8, SSTR3, CELA1, DMGDH, LYVE1, TNFRSF8, AK5, CD80, PTCRA, KLHL17, IL17A, MXRA8, RGS13, FAM162B, LDB2, CD1D, NLRC4, CLEC10A, ARHGEF15

Column: pcbi.1010761.s009.xlsx-Epi_GEMs-V6444
Genes (29): MXRA8, SGIP1, SLC35E2B, FPR2, SFRP4, TNFRSF13B, GPR141, APOBR, ANKRD55, TNFRSF8, F13A1, SLC2A14, KLHL17, P2RY14, HK3, MRC1, SDS, UTF1, CD1C, CLEC4C, ZNF549, TLR10, MMP25, CLEC10A, TM4SF18, ZNF726, SIGLEC14, CEACAM4, LYVE1

Column: pcbi.1010761.s009.xlsx-Epi_GEMs-V6445
Genes (31): SYT11, LILRB1, ATP8B4, CYSLTR2, ADAMDEC1, SLC35E2B, IL22, PMCH, FOLR2, LILRB2, FPR3, RASGRP4, TNFRSF17, PF4, DIO2, MXRA8, NAP1L3, PDE1B, CCRL2, IRF4, FCRL2, KLHL17, PRICKLE4, HGF, EBI3, SIRPB2, TNFRSF8, S1PR1, ZNF793, ESAM, MYCT1

Column: pcbi.1010761.s009.xlsx-Epi_GEMs-V6446
Genes (31): NLRC4, KLHL17, PIK3R5, UTF1, MXRA8, DLEU7, LYVE1, PLD4, F13A1, IRAG1, L1TD1, CRABP1, TAL1, SHD, CCL11, FLT4, SIGLEC10, TNFRSF8, BFSP2, KMO, SULT1C4, SEC31B, STAP1, EBF1, SLC35E2B, TNFRSF17, SFRP4, SIGLEC5, GIMAP8, ZIK1, DRAXIN

Column: pcbi.1010761.s009.xlsx-Epi_GEMs-V6447
Genes (28): GDF10, TNFRSF8, PADI2, OPRL1, KIF5C, PTCRA, P2RY8, CASS4, VSIG4, ZNF257, PNMA5, CELA1, EBI3, AK5, CCR1, PLD4, TAL1, KLHL17, AFF3, CD300LB, FAM162B, PI16, MXRA8, C1QC, MEFV, GNG7, PIK3CG, SLC35E2B

Column: pcbi.1010761.s009.xlsx-Epi_GEMs-V6448
Genes (32): CD209, KLHL17, KMO, GPBAR1, PDE1B, GPRIN3, LAMP5, TNFSF8, RGS13, GPR141, PIEZO2, PTPRB, FAIM2, CD1A, RELN, IGLL5, ZNF726, ITGA10, MXRA8, PLD4, ZNF549, TAL1, CD300C, GIMAP8, SLC35E2B, TNFRSF17, CCL13, CCRL2, TNFRSF8, CD1C, NRROS, APOBR

Column: pcbi.1010761.s009.xlsx-Epi_GEMs-V6449
Genes (28): CMKLR1, TAL1, FOLR2, STAC3, PPBP, RUNX1T1, PDE2A, PTCRA, YPEL4, ADAMTS5, PLD4, CD1E, TNFRSF8, GNG7, ASGR2, BTK, MXRA8, OMD, CX3CR1, LRRC15, CD79A, KLHL17, SST, SLC35E2B, HGF, SIGLEC5, CCR1, SPN

Column: pcbi.1010761.s009.xlsx-Epi_GEMs-V6450
Genes (29): ST6GALNAC3, CD180, TMEM273, CCRL2, ADAMTS5, TNFRSF13B, KIF21B, CEACAM21, PDE6G, DIO2, HGF, CYYR1, LILRB1, AFF3, SLC35E2B, SOX17, ENHO, KLHL17, LILRA4, PCDH12, TNFRSF8, ABCB4, MXRA8, TAL1, CDH6, GPR141, GLT1D1, CLEC5A, LILRA1

Column: pcbi.1010761.s009.xlsx-Epi_GEMs-V6451
Genes (29): FCRL2, CD80, KLHL17, TAL1, GAPT, C11orf21, CASS4, SLC25A35, MXRA8, IGF1, LRCOL1, SIGLEC1, CCRL2, ZNF287, LYVE1, PAEP, FOLR2, IL22, LILRB1, SLC35E2B, ABI3BP, SGIP1, ERMN, F13A1, TNFRSF8, ADGRL4, RBP5, CCL13, CDH6

Column: pcbi.1010761.s009.xlsx-Epi_GEMs-V6452
Genes (30): SFRP4, TMEM273, MXRA8, FAM78A, ADAMTS10, RUNX1T1, PPP1R14A, PIK3CG, ITGA4, TNFRSF8, PIK3R5, SLC18A2, CD80, TLR10, IL22, ASGR2, CDH6, CLEC4G, CD72, PPP1R16B, GPR141, PLD4, TAL1, PADI4, SLC35E2B, KLHL17, C12orf60, FAIM2, LRCOL1, CRABP1

Column: pcbi.1010761.s009.xlsx-Epi_GEMs-V6453
Genes (27): LILRA1, TAL1, MXRA8, SLC43A1, ZNF585A, CCL13, TIE1, ADAMTS5, KMO, CCR2, DLEU7, CDH6, ZNF287, TNFRSF8, BRSK1, SIGLEC5, GLT1D1, SLC35E2B, CD1C, P2RX1, TCL1A, CCL23, NLRC4, CD300C, KLHL17, GIMAP8, HIGD1B

Column: pcbi.1010761.s009.xlsx-Epi_GEMs-V6454
Genes (31): TMEM100, F13A1, KRT4, P2RY14, PRG4, LILRA1, SDS, HK3, ZNF549, CLEC10A, TPSB2, ITGA10, CLEC5A, SLC35E2B, TAL1, GPR84, P2RX1, GNG7, MXRA8, AFF3, FAIM2, MSMP, TNFRSF8, IRAG1, ABCD2, CYP4F22, KLHL17, C1QTNF3, ATP8B4, HSD11B1, RNASE6

Column: pcbi.1010761.s009.xlsx-Epi_GEMs-V6455
Genes (29): SIRPB2, MXRA8, GPR84, ATP8B4, KLHL17, P2RY14, PDE2A, GNAO1, LILRB1, LILRA1, IL17A, LY86, ACE, SLC35E2B, NCDN, CLEC4C, ZNF257, OTOA, TNFRSF8, CCL17, NAP1L3, UTF1, GPBAR1, PKHD1L1, FFAR2, CHST13, TAL1, PLD4, APOBR

Column: pcbi.1010761.s009.xlsx-Epi_GEMs-V6456
Genes (25): MXRA8, FAM78A, FPR3, SGIP1, PLD4, SLC35E2B, TNFRSF8, CDH6, KIF21B, S100Z, ZNF257, RUNX1T1, PTCRA, TAL1, TIPE2, NRROS, CD80, PCDH17, ATP8B4, LILRA6, KLHL17, FOLR2, CRABP1, CDH5, GAPT

Column: pcbi.1010761.s009.xlsx-Epi_GEMs-V6457
Genes (30): TAL1, ADAMTS10, SOX17, NAP1L3, KCNA3, LYVE1, SIRPB2, LILRA4, TNFRSF13B, PLD4, SIGLEC7, ASGR2, NME8, KLHL17, PTCRA, COX4I2, MRC1, CELA1, SLC35E2B, ST6GALNAC3, WNT2, NRROS, SIGLEC5, CD209, PIK3AP1, CD1C, MXRA8, TNFRSF8, ZNF682, SHD

Column: pcbi.1010761.s009.xlsx-Epi_GEMs-V6458
Genes (32): AOC1, LILRA4, COL13A1, TLR7, GNAO1, CD1C, KLHL17, FUT7, CD1A, FAM78A, SLC35E2B, TAL1, P2RY14, KCNJ8, CARMIL2, STAP1, TIPE2, SLAIN1, CYP4F22, RELN, ZNF831, MXRA8, OTOA, TNFRSF8, WDFY4, CMKLR1, SPI1, SCN3B, SULT1C4, PF4, CD80, IL17RB

Column: pcbi.1010761.s009.xlsx-Epi_GEMs-V6459
Genes (30): IGLL5, ZIK1, GPR34, PIEZO2, GPR84, FPR3, GPR141, TMPRSS6, CD1D, ADGRF5, ZNF546, KLHL17, TAL1, NAALADL1, MXRA8, PLD4, ST6GALNAC3, GPR35, LDB2, KRT4, TNFRSF8, P2RY14, SGIP1, PMCH, SLC35E2B, TNFRSF17, KCNE1, GAB3, PPBP, F13A1

Column: pcbi.1010761.s009.xlsx-Epi_GEMs-V6460
Genes (23): ZNF549, PTCRA, CELA1, TAL1, LYVE1, CYTL1, CLEC10A, ASGR2, GLT1D1, TIPE2, SFRP4, PTGIS, UTF1, CLEC4C, SLC35E2B, F2RL3, MXRA8, CD300LB, GPR84, TNFRSF8, SCN3B, AFF3, KLHL17

Column: pcbi.1010761.s009.xlsx-Epi_GEMs-V6461
Genes (24): SLC35E2B, ANKRD55, GAPT, PKHD1L1, PF4, CCRL2, AFF3, FCGR2B, TNFRSF8, SHD, CD1E, MSMP, MXRA8, KLHL17, JAML, TAL1, SLC6A14, SGIP1, GPR34, TIPE2, CCDC102B, BTK, SLC18A2, PLCL1

Column: pcbi.1010761.s009.xlsx-Epi_GEMs-V6462
Genes (21): CEACAM21, TAL1, GPR141, ABI3BP, OPRL1, NME8, GNAO1, GTSF1, HK3, MXRA8, CLEC4G, SLAIN1, CDH5, BRSK1, FAM162B, SLC35E2B, TNFRSF8, APOBR, NRROS, KLHL17, SGIP1

Column: pcbi.1010761.s009.xlsx-Epi_GEMs-V6463
Genes (30): CD1C, HIGD1B, BFSP2, LILRB4, CLEC4G, ADAMTS5, KLHL17, FPR2, DIPK2B, TAL1, TNFRSF8, MXRA8, ST6GALNAC3, PCDH17, ZNF582, APOBR, CYSLTR2, S100Z, MSMP, SPI1, ZNF546, CCL13, CD72, AOAH, SLC35E2B, CCRL2, CD180, PLD4, COX4I2, GPR34

Column: pcbi.1010761.s009.xlsx-Epi_GEMs-V6464
Genes (30): F5, CCL13, SLC6A16, SIGLEC5, IL22, SLC35E2B, TNFRSF8, CDH6, PI16, MXRA8, GPR141, KLHL17, LAMP5, CLEC4C, FCGR2B, TLR10, SNX20, SGIP1, FCRL2, IL26, FAM162B, TIPE2, TAL1, PF4, LYVE1, LILRA4, HAMP, OMD, ZNF549, TNFRSF17

Column: pcbi.1010761.s009.xlsx-Epi_GEMs-V6465
Genes (27): CD1C, SLC43A1, OTOA, EMCN, CELA1, LRRC15, CARNS1, CRABP1, CD80, CLEC5A, IL21R, NAP1L3, GPBAR1, KLHL17, TNFRSF8, SOWAHD, TAL1, LYVE1, PPBP, SLC35E2B, MXRA8, ZNF549, AFF3, CD4, KCNJ8, ZIK1, IL22

Column: pcbi.1010761.s009.xlsx-Epi_GEMs-V6466
Genes (21): RUNX1T1, KLHL17, ANKRD55, F5, TMEM273, CYP4F22, NAP1L3, GPR84, CARMIL2, SLC35E2B, MXRA8, CCL13, PLD4, PF4, MSMP, TAL1, CD180, SCIMP, TNFRSF8, CCN5, TASL

Column: pcbi.1010761.s009.xlsx-Epi_GEMs-V6467
Genes (28): PIK3CG, GDF10, MXRA8, CEACAM21, PLD4, FAIM2, NME8, CD1D, PRH1, ZNF671, TSPAN32, GTSF1, CD209, ADAMTS5, FCGR1A, TAL1, TNFRSF8, SLC43A1, TIPE2, SST, ZNF257, CYSLTR2, CRABP1, ABCB4, KLHL17, LRCOL1, SLC35E2B, CD180

Column: pcbi.1010761.s009.xlsx-Epi_GEMs-V6468
Genes (27): GLT1D1, PDE2A, CRABP1, FOLR2, MXRA8, CEACAM4, SLC35E2B, TAL1, KLHL17, CCL7, IL26, SLC18A2, CYSLTR2, AK5, AFF3, PTPRO, SIGLEC14, APOBR, PCDH12, GPR35, MBOAT1, PIK3CG, CD1A, CCR1, OPRL1, TNFRSF8, IRF4

Column: pcbi.1010761.s009.xlsx-Epi_GEMs-V6469
Genes (23): MXRA8, GAB2, IL22, TAL1, FOLR2, LILRB4, SLC35E2B, SIRPB2, LYVE1, SLC18A2, SIGLEC5, PCDH12, ZNF257, SOWAHD, BRSK1, GDF10, ZNF549, PI16, TNFRSF8, GPR84, KLHL17, SLC2A14, ADAMTS10

Column: pcbi.1010761.s009.xlsx-Epi_GEMs-V6470
Genes (26): KLHL17, MXRA8, PIEZO2, ABI3BP, GPA33, CD180, SFMBT2, SIGLEC5, TNFRSF8, TLR7, TCL1A, SIGLEC7, PCDH12, FAM78A, SLC35E2B, FOLR2, ITGA10, CEACAM21, CLEC4C, CD80, FCRL2, CYP4F22, NRROS, TAL1, CCN5, PDGFD

Column: pcbi.1010761.s009.xlsx-Epi_GEMs-V6471
Genes (21): PTGIS, MXRA8, TAL1, ATP8B4, IL22, SLC35E2B, CCL13, ADAMTS5, C11orf21, CELA1, TNFRSF17, ZNF671, CHIT1, ZNF726, PCDH12, KLHL17, LILRB4, PIK3CG, SIRPB2, PI16, TNFRSF8

Column: pcbi.1010761.s009.xlsx-Epi_GEMs-V6472
Genes (23): RUNX1T1, CYSLTR2, BFSP2, TNFRSF8, TAL1, SHD, SGIP1, NME8, IRF4, KCNJ8, ST6GALNAC3, FLT4, FFAR2, TNFRSF17, CELA1, SST, CRABP1, SLC35E2B, MXRA8, KLHL17, PDE2A, GDF10, CD1C

Column: pcbi.1010761.s009.xlsx-Epi_GEMs-V6473
Genes (20): BLK, RUNX1T1, CYSLTR2, CD80, ITGA4, ABCB4, TNFRSF8, KLHL17, MXRA8, CASS4, SCN3B, TAL1, IRF4, CD209, PCDH12, IL17A, NAP1L3, IL22, SLC35E2B, LYVE1

Column: pcbi.1010761.s009.xlsx-Epi_GEMs-V6474
Genes (22): TCL1A, STAP1, TNFRSF17, MXRA8, CD180, SIRPB2, PTGIS, KBTBD11, CLEC5A, SIGLEC7, NAP1L3, PIK3CG, TAL1, GRAMD1B, KLHL17, TNFRSF8, SLC35E2B, SLAIN1, F13A1, FCRL2, PI16, PDE6G

Column: pcbi.1010761.s009.xlsx-Epi_GEMs-V6475
Genes (20): F5, TNFRSF17, DOCK2, IL22, CHIT1, KLHL17, AFF3, CYP4F22, OTOA, CLEC4G, PDE2A, TAL1, SLC35E2B, GIMAP8, TNFRSF8, CARMIL2, RUNX1T1, MXRA8, PLD4, ADAMTS5

Column: pcbi.1010761.s009.xlsx-Epi_GEMs-V6476
Genes (22): PTGIS, TNFRSF13B, IL22, PIK3CG, TNFRSF17, GPR84, LRRC15, IRF4, TLR10, CYP4F22, ABI3BP, CLEC5A, TAL1, SLC2A14, KIF5C, TNFRSF8, PPBP, LILRB4, P2RY14, KLHL17, SLC35E2B, MXRA8

Column: pcbi.1010761.s009.xlsx-Epi_GEMs-V6477
Genes (20): PKHD1L1, ACRBP, ABCB4, KLHL17, P2RY14, IGLL5, F2RL3, NME8, ADAMTS5, PPP1R16B, TMEM273, APOBR, TNFRSF8, BTK, SLC35E2B, MXRA8, UTF1, FCRL2, P2RX1, TAL1

Column: pcbi.1010761.s009.xlsx-Epi_GEMs-V6478
Genes (21): KLHL17, SLC35E2B, TNFRSF8, LILRA4, ABCB4, GPR84, TNFRSF17, PIK3R5, IRAG1, MXRA8, CELA1, ATP8B4, TM6SF1, ATP10A, P2RY14, GLT1D1, TNFSF8, FAM162B, TAL1, GPR34, FOLR2

Column: pcbi.1010761.s009.xlsx-Epi_GEMs-V6479
Genes (20): LILRA4, ZNF671, GPR84, KLHL17, CD1C, LRCOL1, ITGA10, CD180, TNFRSF8, PMCH, IL22, NRROS, CRABP1, SLC35E2B, LRRC15, TAL1, CYTL1, MXRA8, OTOA, ADAMTS5

Column: pcbi.1010761.s009.xlsx-Epi_GEMs-V6480
Genes (20): ADAMTS5, MXRA8, PTGIS, TNFRSF8, TAL1, KLHL17, KCNJ8, NAP1L3, IRF4, P2RX1, CD180, GPR84, PF4, PTCRA, FOLR2, FCRL5, GNAO1, GTSF1, SLC35E2B, PKHD1L1

Column: pcbi.1010761.s009.xlsx-Epi_GEMs-V6481
Genes (18): TAL1, PDE1B, SIGLEC7, IL22, TNFRSF8, KLHL17, MXRA8, BTK, FCRL5, AFF3, ADAMTS5, SLC35E2B, PKHD1L1, CD180, PTGIS, SST, FOLR2, NME8

Column: pcbi.1010761.s009.xlsx-Epi_GEMs-V6482
Genes (20): GPR55, PDE1B, IL22, MXRA8, TAL1, PTGIS, SIGLEC7, F5, SULT1C4, NRROS, TNFRSF13B, TLR7, NME8, P2RX1, ADAMTS5, F2RL3, SLC35E2B, TNFRSF8, KLHL17, FCRL5

Column: pcbi.1010761.s009.xlsx-Epi_GEMs-V6483
Genes (14): IGLL5, ADAMTS5, BTK, OPRL1, KLHL17, CYSLTR2, FCRL5, MXRA8, TAL1, RELN, CD1C, SLC35E2B, TNFRSF8, TLR7

Column: pcbi.1010761.s009.xlsx-Epi_GEMs-V6484
Genes (19): PTGIS, IRF4, GPR141, TNFRSF8, NME8, CELA1, SLC35E2B, SIGLEC5, P2RX1, TAL1, CYSLTR2, PKHD1L1, FCRL5, ST6GALNAC3, TNFRSF17, MXRA8, KLHL17, ZNF726, PIK3R5

Column: pcbi.1010761.s009.xlsx-Epi_GEMs-V6485
Genes (15): TNFRSF17, MXRA8, SLC35E2B, FCRL5, FCRL2, KLHL17, CYSLTR2, NRROS, IGLL5, RELN, NME8, IRF4, CYP4F22, TNFRSF8, TAL1

Column: pcbi.1010761.s009.xlsx-Epi_GEMs-V6486
Genes (16): PIK3R5, NME8, TNFRSF8, ABCB4, RELN, TAL1, CD180, KLHL17, MXRA8, IGLL5, PKHD1L1, LYVE1, SLC35E2B, CYSLTR2, OPRL1, FCRL5

Column: pcbi.1010761.s009.xlsx-Epi_GEMs-V6487
Genes (16): TNFRSF8, KLHL17, TAL1, IGLL5, PIK3R5, SLC35E2B, PIK3CG, SIGLEC5, P2RX1, PKHD1L1, SLC2A14, IRF4, FCRL5, NAP1L3, MXRA8, PLD4

Column: pcbi.1010761.s009.xlsx-Epi_GEMs-V6488
Genes (13): PKHD1L1, IRF4, TAL1, ABCB4, MXRA8, TNFRSF8, CELA1, IGLL5, FCRL5, SLC35E2B, ATP10A, OPRL1, KLHL17

Column: pcbi.1010761.s009.xlsx-Epi_GEMs-V6490
Genes (10): P2RY14, TNFRSF8, ABCB4, SLC35E2B, IGLL5, TAL1, FCRL5, KLHL17, CYSLTR2, MXRA8

Column: pcbi.1010761.s009.xlsx-Epi_GEMs-V6491
Genes (9): MXRA8, IGLL5, CELA1, KLHL17, TNFRSF8, ABCB4, FCRL5, TAL1, SLC35E2B

Column: pcbi.1010761.s009.xlsx-Epi_GEMs-V6492; pcbi.1010761.s009.xlsx-Epi_GEMs-V6493; pcbi.1010761.s009.xlsx-Epi_GEMs-V6494
Genes (6): SLC35E2B, KLHL17, MXRA8, TAL1, FCRL5, TNFRSF8

Column: pcbi.1010761.s009.xlsx-Fib_GEMs-V1
Genes (17): CYBB, PAGE2, LRRK2, LUM, MYL1, IL24, RAMP2, KIR2DL4, SPARCL1, TNC, TUBB6, DAPK1, KIR2DL3, NTS, CFD, CCL21, HIGD1B

Column: pcbi.1010761.s009.xlsx-Fib_GEMs-V2
Genes (16): PRELP, MMP2, KPNA2, KRT86, PECAM1, SLC8A1, TFPI, CYP1B1, CXCL8, CKAP4, SELENOP, LIM2, LRRC17, GPC3, CTSC, IER2

Column: pcbi.1010761.s009.xlsx-Fib_GEMs-V3
Genes (15): STEAP4, CXCL2, DES, TMEM170B, TIMP3, MMP3, ZNF529, COL18A1, TNFSF10, COL17A1, DCN, SFRP4, PTMA, CPVL, RASGRP4

Column: pcbi.1010761.s009.xlsx-Fib_GEMs-V4
Genes (14): COL4A1, ACTB, TM4SF1, ACP3, CKS2, FCGR1A, FOS, MFAP5, SYNPO2, SLC27A2, UPK1B, COL3A1, CD74, GUCY1A1

Column: pcbi.1010761.s009.xlsx-Fib_GEMs-V5
Genes (18): JUNB, LAMC2, VWF, MMP1, PMAIP1, TNFRSF21, FCER1G, FGF7, COL1A1, RGS18, HAL, COL4A2, KRT75, HTRA1, GPX3, FCER2, SORT1, C12orf75

Column: pcbi.1010761.s009.xlsx-Fib_GEMs-V6
Genes (17): MARCO, LYZ, MDK, ZNF687, CLDN5, JUN, IL9R, KIR3DL1, C1S, DKK1, MGP, IVL, SCG5, GAS6, TAGLN, DDIT4, ABL2

Column: pcbi.1010761.s009.xlsx-Fib_GEMs-V7
Genes (17): UBE2S, SELENOP, STC1, FASLG, SMOC2, EGFL6, FAM25A, TCF4, ID4, ADIRF, TREM2, ITGA5, EGFL7, COL1A2, CD163, ZNF611, S100A12

Column: pcbi.1010761.s009.xlsx-Fib_GEMs-V8
Genes (19): IFNG, SBSN, SGK3, BPIFB1, IL6, CTHRC1, CLU, S100A6, P4HA2, NOTCH3, BCAM, CLEC4E, CD33, ICAM1, ALDH2, NFE2, MLC1, WARS1, CDH5

Column: pcbi.1010761.s009.xlsx-Fib_GEMs-V9
Genes (18): GBP5, PLAC9, FGF4, SH2D1B, ARHGAP29, CXCR6, MATN3, COL3A1, TYROBP, NAMPT, RNASE2, KLK5, CXCL8, CCDC170, PPP1R14B, KCNMA1, OLFML2B, IFITM3

Column: pcbi.1010761.s009.xlsx-Fib_GEMs-V10
Genes (17): SLC7A7, FTH1, CLEC14A, KCNE3, F13A1, KLK8, MXRA5, PLA2G2A, S100A9, CD59, CCDC3, COL6A2, EPCAM, COL4A1, NFATC2, UPP1, LOXL1

Column: pcbi.1010761.s009.xlsx-Fib_GEMs-V11
Genes (18): CPNE7, TPPP3, COL6A1, CD1E, PDZD4, TSC22D1, COL5A3, FGFBP1, DIPK2B, NPPC, ELN, RBP7, TLR2, ADM, PTTG1, KRTDAP, RHOBTB3, GBP1

Column: pcbi.1010761.s009.xlsx-Fib_GEMs-V12
Genes (17): SMIM43, CSF2, LGALS1, LILRB3, DUSP1, DEFB4A, LAMA3, ASGR2, MAP1B, CXCL3, TGFBI, FOLR3, LBH, SVIL, RARRES1, SLC25A40, A2M

Column: pcbi.1010761.s009.xlsx-Fib_GEMs-V13
Genes (17): NDRG2, VSIG4, STC2, PLAGL2, ADIRF, TUBB2A, ADGRL4, CTSK, COXFA4L2, LMCD1, CD9, KRT6B, MPEG1, ZEB1, SNAI2, KCTD12, GPR27

Column: pcbi.1010761.s009.xlsx-Fib_GEMs-V14
Genes (18): SEC23A, CEBPD, HP, KIR2DL1, C1R, ZBTB32, CALCRL, SIRPB1, CXCL14, MGLL, POSTN, COX4I2, LYZ, GJB6, TFEC, SOD3, CTSS, XPC

Column: pcbi.1010761.s009.xlsx-Fib_GEMs-V15
Genes (18): MYL1, TGFB3, H1-2, ACTC1, PADI2, RETN, PDCD1, FGFBP1, MT2A, CD36, CALD1, PHLDA2, MFAP4, FCRL6, MGST2, CAV1, IL7R, CCND1

Column: pcbi.1010761.s009.xlsx-Fib_GEMs-V16
Genes (18): DUSP14, CSF3R, IFITM3, ICOS, ZBTB20, KLK10, ACTN1, TKTL1, IFIT3, IGFBP7, ZNF142, PDLIM4, LY6K, GSN, CXCL12, SOX4, RTN1, CD93

Column: pcbi.1010761.s009.xlsx-Fib_GEMs-V17
Genes (16): PIGR, MME, COL14A1, RIPK2, APOL1, CD160, GADD45B, SPARC, CDH6, KRT6C, PLVAP, MEFV, PLOD2, CLMN, RAB11FIP1, ZMAT3

Column: pcbi.1010761.s009.xlsx-Fib_GEMs-V18
Genes (19): RCN3, NLRP12, RARRES2, SARDH, SERPINI1, TSPAN2, IGF1, IL36RN, CLDN14, LILRA6, ANGPT2, NUPR1, CLEC11A, MAFF, MFGE8, GZMK, FOSB, BNIP3, ITGB4

Column: pcbi.1010761.s009.xlsx-Fib_GEMs-V19
Genes (15): LACTB, IGFBP6, RND3, COL1A2, LAPTM4A, A2M, LRP3, DYNC1LI2, SLITRK4, SLN, FSCN1, LAG3, KRT14, SOD3, TSPAN1

Column: pcbi.1010761.s009.xlsx-Fib_GEMs-V20
Genes (18): NLRC4, RNASE1, OGFRL1, F2R, VSTM1, KRT78, AGR3, COL11A1, FAM13C, DNAJB1, COL6A1, FCRL1, CXCL3, COL6A3, S100A12, LTBP4, IGFBP7, FIZ1

Column: pcbi.1010761.s009.xlsx-Fib_GEMs-V21
Genes (19): CXCR2, PLPP3, PTHLH, ALDH3B1, SPRR2B, CTSO, NAA40, MSMB, CST3, AEBP1, GSTP1, PDGFRL, ERRFI1, CFP, PRDM1, IL17A, TIE1, COL5A1, FCN1

Column: pcbi.1010761.s009.xlsx-Fib_GEMs-V22
Genes (17): GAPDH, ABI3BP, CALD1, SPP1, OSCAR, FKBP11, GPM6B, KRT81, RHOB, PCLAF, VIM, NMUR1, SELENOM, HEPHL1, LPL, VWA1, GALNT1

Column: pcbi.1010761.s009.xlsx-Fib_GEMs-V23
Genes (19): IGFBP7, CLDN3, FCAR, ACKR4, CD9, ACTA1, SOX18, SPHK1, IDO1, SERPINE2, RBM47, S100A6, KLK6, B3GAT1, H1-0, TNNC1, CLDN14, FGL2, RCAN2

Column: pcbi.1010761.s009.xlsx-Fib_GEMs-V24
Genes (16): TMEM191B, TK1, FBXL5, FABP5, SLC24A4, SERPINF1, S100A11, PLIN2, COL15A1, LMNA, CXCL14, SIRPB2, CSTA, EFEMP1, GPR15LG, VCL

Column: pcbi.1010761.s009.xlsx-Fib_GEMs-V25
Genes (19): CCDC80, CCN5, LILRA2, CCR5, NNMT, PLCE1, DUSP6, MUC16, IER3, SULT2B1, KLRG1, PPBP, OLIG1, C1orf54, BTG2, LGALS3BP, LAMP5, TNFRSF12A, DMXL2

Column: pcbi.1010761.s009.xlsx-Fib_GEMs-V26
Genes (17): PKIG, TTC31, GOLM2, TUBB4B, CD1D, SERPING1, HSPG2, SLPI, S100A8, LOXL2, TMC5, DTHD1, MYL2, LGALS1, ADIRF, TIGIT, SULF1
